Paper: PMC10194354
Source: Rummagene, which extracts columns of genes from supplementary tables. Genes are given as human symbols even where the study used another organism, and not in the table's order.

Column: main.nxml--12_hpi
Caption: greatest up- or downregulation at each time point of ASFV infection are shown in **Table 1**  The proteins that were most up- or downregulated at each time point of ASFV infectionGenenameA0A4 × 1T9T0HSPA1BSORCS2ACAP1A0A5G2R3K4MIER1SPRYD3
Genes (5): ACAP1, HSPA1B, LAMTOR5, MIER1, SPRYD3

Column: main.nxml--Unnamed_4
Genes (5): ACAP1, HSPA1B, MIER1, SORCS2, SPRYD3
